Paper: PMC8753275
Gene lists read by software from the paper's tables and supplementary files (Rummagene). Names were converted to human gene symbols, whatever the organism studied; row order is not kept.

Column: main.nxml--Gene
Caption: correlated with tumor stage, involving METTL14, KIAA1429, ZC3H13, YTHDF1, HNRNPA2B1, IGF2BP3, ALKBH3, and FTO (**Table 1**)  Relationship between tumor stage and m6A regulator CNV alterations in CRC subjectsCNVMETTL3METTL14WTAPKIAA1429RBM15ZC3H13YTHDC1YTHDC2YTHDF1YTHDF2YTHDF3HNRNPA2B1HNRNPCIGF2BP1IGF2BP2IGF2BP3ALKBH3ALKBH5FTO
Genes (19): RBM15, HNRNPA2B1, METTL3, IGF2BP1, YTHDF3, METTL14, YTHDF1, FTO, ZC3H13, IGF2BP3, HNRNPC, ALKBH5, VIRMA, YTHDC1, IGF2BP2, YTHDC2, ALKBH3, YTHDF2, WTAP
